Paper: PMC11410751
Source: Rummagene, which extracts columns of genes from supplementary tables. Genes are given as human symbols even where the study used another organism, and not in the table's order.

Column: 11671_2024_4104_MOESM1_ESM.pdf-1-Gene_Name
Genes (5): ACTB BAX CASP3 CYCS TP53
